Source: Rummagene, which extracts columns of genes from supplementary tables. Genes are given as human symbols even where the study used another organism, and not in the table's order.

Genes (2038): A2M AASS ABCA1 ABCC3 ABCC4 ABHD12 ABHD3 ABL2 ABLIM1 ABR ACAA1 ACACA ACER3 ACSL1 ACTB ACTG1 ACVR2A ADAM10 ADAM28 ADAMTS17 ADAP2 ADARB1 ADCY2 ADCY3 ADD3 ADGRB3 ADGRD1 ADGRE2 ADGRG1 ADGRG6 ADGRL3 ADGRV1 ADK AFF3 AFG2A AGAP1 AGBL4 AGFG1 AGPAT3 AGTPBP1 AHCTF1 AHNAK AHSA1 AIDA AIF1 AKAP11 AKAP13 AKR1B1 AKT3 ALCAM ALDH1A2 ALDH2 ALG13 ALOX15B ALOX5 ALOX5AP ALPK1 ALPK3 AMBRA1 ANAPC10 ANAPC16 ANK2 ANK3 ANKMY1 ANKRD10 ANKRD11 ANKRD17 ANKRD22 ANKRD44 ANKS1A ANKS1B ANO6 ANTXR1 ANXA2 AOAH AP5M1 APAF1 APBB1IP APBB2 APLP2 APOC1 APOE APOL6 APOO APPL2 AQP9 ARAP2 ARF1 ARFGAP3 ARHGAP12 ARHGAP15 ARHGAP17 ARHGAP18 ARHGAP20 ARHGAP21 ARHGAP22 ARHGAP25 ARHGAP26 ARHGAP32 ARHGAP35 ARHGAP5 ARHGAP6 ARHGEF12 ARHGEF2 ARID3A ARIH1 ARK2N ARL15 ARL17B ARMC9 ARPC1B ARPC5 ARPP21 ARRDC3 ASAH1 ASCC3 ASIC2 ASPH ASTN2 ATF6 ATG10 ATG14 ATG16L2 ATG5 ATG7 ATP11C ATP13A3 ATP1B1 ATP2A2 ATP2B4 ATP2C1 ATP5F1B ATP5F1E ATP5MC2 ATP5MG ATP6AP1 ATP6AP2 ATP6V0B ATP6V0E1 ATP6V1C1 ATP6V1F ATP8B4 ATRNL1 ATRX ATXN10 AUTS2 AXL AZI2 AZIN2 B2M B3GLCT B3GNT5 B4GALT1 B4GALT5 BACH1 BAIAP2L1 BASP1 BATF3 BAZ2B BBS9 BBX BCAP31 BCAR3 BCAT1 BCKDHB BCL2 BCL6 BCLAF1 BET1L BHLHE40 BHLHE41 BICRAL BID BIN1 BIN2 BLNK BLTP1 BLTP3A BMAL1 BMP2K BMPR1A BNIP3L BOD1L1 BRD10 BRI3 BRPF3 BSG BST2 BTBD9 BTF3 BTG1 BTG2 BTRC C12orf75 C14orf119 C17orf67 C1GALT1 C1QA C1QB C1QC C3 C5AR1 C8orf34 C9orf72 CA5B CA8 CAB39 CABLES1 CACNA1A CACNA1C CACNA1D CACNA2D3 CACNB2 CACNB4 CADM1 CADM2 CADPS CADPS2 CALU CAMK1D CAMSAP1 CAMTA1 CAPG CAPN7 CAPZB CARD11 CARD8 CARMIL1 CASP1 CASP4 CATSPER2 CBL CBX3 CCDC126 CCDC30 CCDC50 CCDC88A CCND2 CCND3 CCNDBP1 CCNG2 CCNH CCNI CCNL1 CCNY CCR1 CCSER1 CCT3 CCT5 CD14 CD163 CD163L1 CD164 CD226 CD276 CD300A CD300LF CD37 CD44 CD55 CD63 CD68 CD74 CD81 CD83 CD9 CD93 CDC14A CDC42BPB CDC42SE2 CDCP1 CDH12 CDH13 CDH18 CDH23 CDK14 CDK19 CDK5RAP3 CDK6 CDK8 CDKAL1 CDKN1A CDYL CEACAM21 CEBPA CEBPB CEBPD CECR2 CEMIP2 CENPP CEP128 CEP350 CEP83 CEPT1 CERS2 CERS4 CERS6 CERT1 CFAP299 CFAP44 CFAP47 CFAP54 CFD CFL1 CGAS CGGBP1 CH25H CHCHD10 CHCHD7 CHD7 CHI3L1 CHIT1 CHM CHN1 CHORDC1 CHRM3 CHST11 CHSY1 CHSY3 CKB CLASP1 CLCN5 CLEC5A CLEC9A CLIC1 CLIP4 CLPB CLSTN2 CLTC CLU CMC1 CMIP CMSS1 CNEP1R1 CNOT2 CNOT4 CNPY3 CNTN1 CNTN5 CNTNAP2 CNTNAP5 COA1 COG3 COLGALT1 COMMD10 COP1 COTL1 COX10 COX4I1 COX7C COXFA4 CPA6 CPEB3 CPEB4 CPED1 CPLANE1 CPM CPPED1 CPSF6 CPVL CRB1 CREBRF CREG1 CREM CRLS1 CRYAB CRYBG3 CSDE1 CSF1R CSF2RA CSF3R CSGALNACT1 CSGALNACT2 CSMD1 CSMD3 CST3 CSTB CSTPP1 CTNNA1 CTNNA2 CTNNA3 CTNNBL1 CTNND2 CTSA CTSB CTSC CTSH CTSL CTSS CTSZ CTTNBP2 CTTNBP2NL CUEDC1 CUL1 CUL3 CUX1 CX3CR1 CXADR CXCL16 CXCR4 CYBA CYBC1 CYFIP1 CYP27A1 CYRIB CYSTM1 CYTH3 DAAM1 DAB1 DAB2IP DACT1 DAGLB DAP DAPK1 DAZAP2 DCAF7 DCDC1 DCLK1 DCLK2 DDX10 DDX18 DDX24 DDX3X DDX5 DENND11 DENND1A DENND1B DENND2D DENND3 DENND4A DENND4C DENND5A DEPTOR DGKB DGKD DGKG DGKI DHFR DHRS3 DHRSX DHX15 DHX34 DIAPH2 DIP2A DIP2B DIP2C DISC1 DLEU7 DLG1 DLGAP1 DLGAP2 DMD DMTF1 DMXL2 DNAH11 DNAH7 DNAH9 DNAJA1 DNAJC13 DNAJC3 DNAJC5 DNASE2 DNHD1 DNM3 DNMT3A DOCK10 DOCK11 DOCK2 DOCK4 DOCK7 DOCK8 DOK3 DOP1A DPEP2 DPP10 DPP4 DPP6 DPY19L1 DPYD DPYSL2 DSCAM DSE DST DTNA DTNBP1 DUSP1 DUSP16 DYNLL1 DYNLT1 DYRK1A E2F3 ECPAS EDA EDIL3 EEF1A1 EEF1B2 EEF1D EEF2 EEIG2 EEPD1 EFNA5 EFR3A EHD4 EID1 EIF1 EIF1AX EIF2AK2 EIF3F EIF4A2 EIF4G3 EIF5 ELF2 ELK3 ELL ELL2 ELMO1 ELOVL5 ELP3 EMB EML1 ENAH ENGASE ENO1 ENOSF1 ENOX2 ENPP1 ENPP2 ENTPD1 EPAS1 EPB41L2 EPB41L3 EPC2 EPHB1 EPHB2 EPS15 EPS8 EPSTI1 ERBB4 ERC2 ERCC6 ERI1 ERI3 ERMAP ERP29 ERP44 ESR1 ESYT2 ETS2 ETV5 ETV6 EVI2B EVI5 EVL EXOC4 EXOC6 EXT1 EYA2 EZR F13A1 FAF1 FAM107A FAM107B FAM110B FAM120A FAM135A FAM135B FAM13A FAM149A FAM168A FAM20A FAM20C FAM241A FAM78A FAM91A1 FAR2 FARP1 FAT3 FAU FBXL17 FBXO11 FBXW11 FBXW7 FCER1G FCGR1A FCGR2A FCGR2B FCGR3A FCGRT FCHO2 FCHSD2 FER FES FGD4 FGF12 FGF14 FGFR1OP2 FGR FKBP4 FKBP5 FLOT1 FLOT2 FLT1 FLVCR2 FMN1 FMN2 FMNL2 FMNL3 FNBP1 FNBP1L FNIP2 FOCAD FOS FOSL2 FOXN3 FOXO3 FOXP1 FOXP2 FPR1 FRMD3 FRMD4A FRMD5 FRMPD4 FRRS1 FTH1 FTL FUBP1 FUT9 FXR1 FXYD5 FYB1 FYRD1 GAA GAB2 GABRB1 GABRG3 GADD45B GAK GALC GALNT1 GALNT10 GALNT2 GALNT7 GALNTL6 GAPDH GAREM1 GARNL3 GAS6 GASK1B GATAD2A GATAD2B GBP2 GCA GCC2 GCLC GCNT2 GDAP2 GFAP GGA1 GIGYF2 GIMAP8 GK GK3 GLCCI1 GLCE GLDN GLIS3 GLS GLUL GMDS GMPS GNA13 GNAI2 GNAQ GNAS GNB4 GNG2 GNG7 GNLY GOLGA4 GOLGB1 GOLIM4 GOLPH3 GPC5 GPCPD1 GPM6A GPNMB GPR137B GPR155 GPR65 GPR75-ASB3 GPRIN3 GPSM3 GPX4 GRB2 GRIA2 GRID2 GRIK2 GRIN2A GRINA GRIP1 GRK5 GRM5 GRN GSAP GSDME GSK3B GSN GSPT1 GSTK1 GSTP1 GTF2A2 GTF2H2 GTPBP4 GUCY1A1 H3-3A H3-3B HACE1 HADHA HADHB HAGH HAMP HAPSTR1 HCK HCLS1 HDAC4 HDAC5 HDAC9 HEATR5B HECTD2 HECW1 HELZ HERC1 HERC3 HERPUD1 HEXB HGF HGSNAT HIF1A HINT1 HIPK3 HIVEP2 HIVEP3 HK2 HLA-A HLA-B HLA-C HLA-DMB HLA-DPA1 HLA-DPB1 HLA-DRA HLA-DRB5 HLA-E HLA-F HMBOX1 HMGB1 HMGN1 HMGN3 HMOX1 HNMT HNRNPC HNRNPF HNRNPH2 HNRNPK HNRNPR HNRNPU HP1BP3 HPN HPS1 HPS5 HPSE HRH1 HRH2 HS2ST1 HS3ST4 HS6ST1 HS6ST3 HSBP1 HSD17B12 HSP90AA1 HSP90AB1 HSP90B1 HSPA1A HSPA6 HSPA8 HSPB1 HSPD1 HSPH1 HTRA1 HUWE1 HVCN1 HYCC1 HYDIN ICA1 ICE1 ID2 IDH1 IER3 IER5 IER5L IFI16 IFI44L IFNAR1 IFNGR1 IFNLR1 IGF1 IGF1R IGF2R IGHMBP2 IGSF11 IGSF21 IKZF1 IKZF2 IL10RA IL15 IL18 IL1RAP IL1RAPL1 IL4R IL6R IMMP2L INPP4B INPP5D INTS10 INTS6 INTU IPCEF1 IPO7 IQGAP1 IQGAP2 IQSEC1 IRAK4 IRF1 IRF2BP2 IRF7 IRF8 ISCU ITGA4 ITGA9 ITGAL ITGAV ITGAX ITGB1 ITGB2 ITM2B ITPKB ITPKC ITPR1 ITPR2 ITPRIP ITSN1 IVNS1ABP IWS1 JAK3 JAM2 JAZF1 JMJD1C JMY JTB JUN JUNB KALRN KANSL1 KAT2A KAT6A KATNAL2 KAZN KBTBD12 KCMF1 KCNAB2 KCNIP1 KCNIP4 KCNJ5 KCNK13 KCNK6 KCNMA1 KCNMB1 KCNMB4 KCNQ1 KCNQ3 KCNQ5 KCTD16 KCTD3 KDM2B KDM4C KDM5D KDM6A KDSR KHDRBS1 KHDRBS2 KHDRBS3 KIAA0825 KIAA1217 KIDINS220 KIF16B KIF26B KIFC3 KIRREL3 KLF12 KLHL2 KLHL5 KLHL6 KMT2C KPNA4 KRT10 KSR1 KSR2 LACTB LAIR1 LAMTOR4 LAP3 LAPTM4A LAPTM5 LARGE1 LARP4 LARP4B LARP7 LATS2 LCOR LCP2 LDB2 LDHA LDLRAD4 LGALS1 LGALS3 LGALS8 LGMN LHFPL2 LHFPL6 LILRB3 LILRB4 LIMCH1 LIMK2 LIMS1 LINGO1 LIPA LIPC LITAF LMBR1 LMBRD1 LMF1 LMO7 LOXL3 LPAR1 LPAR5 LPCAT2 LPCAT3 LPIN2 LPL LPP LRIG1 LRMDA LRP1 LRP1B LRPPRC LRRC37A2 LRRC37A3 LRRC7 LRRC8B LRRFIP1 LRRK1 LRRK2 LRRTM4 LSAMP LTA4H LTBR LY86 LY96 LYRM4 LYVE1 M6PR MACF1 MACROD2 MACROH2A1 MAF MAFB MAFG MAGI1 MALT1 MAMDC2 MAML2 MAML3 MAN1A1 MAN1A2 MAN2B1 MAP1A MAP1B MAP2 MAP2K6 MAP3K1 MAP3K14 MAP3K2 MAP3K20 MAP3K5 MAP3K8 MAP4K4 MAP7 MAPK1 MAPK10 MAPK14 MAPK8IP3 MARCHF1 MARCHF2 MARCHF3 MARCHF6 MARCKS MAT2A MB21D2 MBD4 MBD5 MBNL1 MBNL2 MBOAT7 MBP MCC MCF2L MCF2L2 MCL1 MCOLN1 MCPH1 MCTP1 MDGA2 MDM4 MECOM MED12L MED13L MEF2A MEF2C MERTK METTL15 MFGE8 MFSD1 MGA MGAT1 MGAT5 MGMT MIB1 MICAL3 MINK1 MIOS MIPOL1 MITF MKLN1 MKNK1 MLKL MLXIPL MMP16 MMP2 MMRN1 MNDA MOBP MORC1 MPHOSPH8 MPP1 MR1 MRC1 MRC2 MRPL3 MRPL41 MRPS27 MRTFA MS4A14 MS4A4A MS4A4E MS4A6A MSH6 MSL1 MSL2 MSR1 MT-ATP6 MT-ATP8 MT-CO1 MT-CO2 MT-CO3 MT-CYB MT-ND1 MT-ND2 MT-ND3 MT-ND4 MT-ND4L MT-ND5 MT-ND6 MTCH1 MTCL2 MTFR1 MTHFD1L MTHFD2 MTM1 MTR MTSS1 MTUS1 MTUS2 MVB12B MX1 MX2 MXD4 MXI1 MYCBP2 MYEF2 MYO10 MYO15B MYO18A MYO1D MYO1E MYO1F MYO7A MYO9B MYT1L N4BP2 N4BP2L2 NAA15 NAA25 NAALADL2 NABP1 NACA NAIP NALF1 NAMPT NANS NAV1 NAV2 NAV3 NBAS NBEA NBEAL1 NBPF1 NCAM1 NCAM2 NCF1 NCK2 NCKAP5 NCOA1 NCOA2 NCOA3 NDUFAF2 NDUFAF5 NEBL NECTIN2 NEDD4L NEFL NEGR1 NEK10 NEK11 NELL1 NELL2 NF1 NFATC2 NFE2L2 NFIA NFIB NFIC NFIL3 NFIX NFKBIA NFX1 NHLRC2 NHSL1 NIBAN1 NIN NIPAL3 NIT1 NKAIN2 NLGN1 NLGN4Y NLRC5 NLRP3 NOL10 NOL4L NOP53 NOS1AP NOTCH1 NOTCH2 NPAS3 NPC2 NPL NPM1 NPTN NR3C1 NRCAM NRDC NRG1 NRG3 NRIP1 NRP1 NRP2 NRXN1 NRXN3 NSF NSL1 NTRK2 NTRK3 NUAK1 NUDCD3 NUFIP2 NUP153 NUPR1 NUS1 NXF1 OGA OGFRL1 OGT OLA1 OLFML3 OLR1 OOEP OPA1 OPCML OR3A2 ORC4 OSBPL1A OSBPL3 OSBPL6 OSBPL9 OSTF1 OTUD7A OTULINL OXR1 P2RX4 P2RX7 P2RY12 P2RY13 P2RY14 P3H2 P4HA1 PABPC1 PABPC4 PACRG PACS2 PADI2 PAG1 PAK1 PALD1 PAM PAPOLA PAPOLG PARD3 PARD3B PARK7 PARP14 PARP8 PARP9 PARVB PARVG PBX1 PCBP1 PCDH7 PCDH9 PCED1B PCLO PCNX1 PCNX2 PCSK5 PCSK7 PDE1A PDE3A PDE4B PDE4D PDE4DIP PDE8A PDGFB PDIA6 PDK4 PDS5B PDXK PDZD2 PDZD8 PDZRN4 PEAK1 PELI1 PELI2 PEX5L PFDN5 PGBD5 PGCKA1 PGM5 PGS1 PHACTR1 PHB2 PHC2 PHF20L1 PHF21A PIAS2 PICALM PID1 PIGL PIGN PIK3AP1 PIK3C2A PIK3C2B PIK3IP1 PIK3R1 PIK3R5 PIK3R6 PILRB PIM1 PITPNC1 PJA2 PKM PLA2G15 PLA2G7 PLAUR PLB1 PLCB1 PLCB2 PLCG2 PLCL1 PLCL2 PLD3 PLEKHA5 PLEKHA7 PLEKHH1 PLEKHM2 PLEKHO1 PLIN2 PLP1 PLPP1 PLSCR1 PLTP PLXDC2 PLXNA1 PLXNA2 PLXNC1 PLXND1 PMFBP1 PML PMM2 PMP22 PNRC1 POLA1 POLR2F POU2F1 POU2F2 PPA2 PPARD PPARGC1B PPFIA2 PPHLN1 PPM1A PPM1G PPP1CB PPP1R3B PPP2R2A PPP2R2B PPP3CA PPP3CC PPP6R2 PPP6R3 PPT1 PRAM1 PRDM1 PRDM11 PRDX1 PREX1 PRICKLE2 PRIM2 PRKAG2 PRKAR1A PRKCA PRKCB PRKCE PRKD3 PRMT3 PROS1 PRR13 PRR14L PRRC2B PRRC2C PRUNE2 PSAP PSMA7 PSMD14 PSPC1 PSTPIP2 PTAR1 PTEN PTGR1 PTGS1 PTK2 PTMA PTPN1 PTPN12 PTPN14 PTPN2 PTPN22 PTPN4 PTPRD PTPRE PTPRG PTPRJ PTPRM PTPRN2 PTPRO PTPRT PTPRZ1 PUM2 PXN PYGL QKI QSER1 QTMAN R3HDM1 RAB10 RAB11FIP2 RAB12 RAB20 RAB27A RAB2A RACK1 RAD23B RAI1 RALY RALYL RANBP2 RANBP9 RAP1GAP2 RAP2B RAPGEF1 RAPGEF2 RAPGEF4 RAPGEF5 RAPH1 RASA1 RASA2 RASAL2 RASGEF1B RASGEF1C RASGRP3 RASSF4 RASSF8 RBFOX1 RBFOX2 RBM47 RBMS1 RBPJ RCSD1 RDX REL RESF1 REV1 RFTN1 RFX3 RGCC RGL1 RGL3 RGS1 RGS10 RGS12 RGS6 RGS7 RHBDD1 RHBDF2 RHOBTB3 RIC1 RIMKLB RIMS1 RIMS2 RIN2 RIPK2 RNASE1 RNASE6 RNF114 RNF125 RNF13 RNF144B RNF149 RNF150 RNF166 RNF180 RNF217 RNF220 RNF24 RNGTT RNH1 RNLS ROBO1 ROBO2 ROCK2 ROR2 RORA RPL10 RPL10A RPL11 RPL12 RPL13 RPL13A RPL14 RPL15 RPL18 RPL19 RPL21 RPL23 RPL23A RPL24 RPL27 RPL27A RPL28 RPL29 RPL3 RPL30 RPL32 RPL34 RPL35 RPL35A RPL36 RPL36AL RPL37 RPL37A RPL38 RPL4 RPL41 RPL5 RPL6 RPL7 RPL7A RPL8 RPLP0 RPLP1 RPLP2 RPS11 RPS12 RPS13 RPS14 RPS15 RPS15A RPS16 RPS18 RPS19 RPS2 RPS20 RPS23 RPS24 RPS25 RPS27 RPS27A RPS27L RPS28 RPS29 RPS3 RPS3A RPS4X RPS5 RPS6 RPS6KA2 RPS6KC1 RPS7 RPS8 RPS9 RPSA RPTOR RRBP1 RTN1 RTTN RUBCNL RUNX1 RUNX2 RYR1 RYR2 RYR3 S100A1 S100A11 S100A13 S100A6 SACM1L SACS SAMD12 SAMD9L SAMSN1 SAP18 SARAF SAT1 SAT2 SBNO2 SCAF8 SCARB1 SCARB2 SCD5 SCFD2 SCN2A SDCBP SDK1 SEC14L1 SEC24D SEC61B SELENOP SELENOS SELENOW SELPLG SEM1 SEMA4D SEMA6B SERF2 SERINC1 SERP1 SERPINB1 SERPINB9 SERPINE1 SERPING1 SESN3 SETBP1 SETD3 SETD7 SETX SF1 SFMBT2 SFPQ SGK1 SGMS1 SH2B2 SH2D4A SH3BGRL3 SH3BP5 SH3KBP1 SH3PXD2B SH3RF1 SH3RF3 SHMT1 SHOC1 SHQ1 SHTN1 SIGLEC7 SIGLEC8 SIGLEC9 SIPA1L1 SIPA1L2 SIRAL2 SIRPB2 SKAP2 SKI SLAIN1 SLAIN2 SLAMF8 SLC10A7 SLC11A1 SLC11A2 SLC15A2 SLC17A9 SLC18B1 SLC19A2 SLC1A2 SLC20A1 SLC22A15 SLC24A2 SLC25A29 SLC25A3 SLC25A37 SLC25A6 SLC29A1 SLC2A13 SLC2A3 SLC2A5 SLC2A9 SLC31A2 SLC35F1 SLC37A1 SLC38A6 SLC39A11 SLC43A2 SLC44A1 SLC45A4 SLC47A1 SLC4A10 SLC4A7 SLC7A5 SLC8A1 SLC9A9 SLIT2 SLX4IP SMAD2 SMAD3 SMAP1 SMAP2 SMARCA1 SMARCA2 SNAP23 SNAP25 SNCA SND1 SNED1 SNRK SNTG1 SNX10 SNX13 SNX2 SNX25 SNX3 SNX9 SOCS3 SOCS6 SORBS1 SORBS2 SORBS3 SORCS1 SORL1 SOX5 SOX6 SP140 SPAG16 SPARCL1 SPATA6 SPATA7 SPATS2L SPCS2 SPECC1 SPEF2 SPG7 SPIRE1 SPNS2 SPOCK1 SPOCK3 SPON1 SPP1 SPRED1 SPRED2 SPRY1 SPSB1 SPTBN1 SPTLC2 SQSTM1 SRBD1 SREBF2 SRFBP1 SRGAP1 SRGAP2 SRGAP2B SRGAP2C SRGAP3 SRGN SRP14 SRPK2 SRSF3 SRSF7 SSBP1 SSBP2 ST3GAL6 ST6GAL1 ST6GALNAC3 ST7 ST8SIA4 STAB1 STAM2 STAMBPL1 STARD13 STARD9 STAT3 STAT5A STAT5B STAU1 STAU2 STEAP3 STK17A STK24 STK3 STK32B STK38L STOM STON2 STPG2 STRBP STRN3 STT3B STX12 STXBP3 STXBP5 STXBP5L SUCLG2 SUCO SULT1C2 SUMF1 SUN2 SUPT3H SUSD1 SUSD3 SWAP70 SYNCRIP SYNDIG1 SYNE1 SYNGR2 SYNJ1 SYT1 SYT17 SYT6 SYTL3 TAB2 TAF1D TAFA2 TANC1 TANC2 TAOK1 TAPBP TASL TASOR2 TBC1D1 TBC1D12 TBC1D14 TBC1D16 TBC1D2 TBC1D22A TBC1D2B TBC1D4 TBC1D5 TBC1D8 TBCD TBCK TBL1X TBL1XR1 TCAIM TCF12 TCF25 TCF4 TCP1 TEAD1 TENM2 TENM4 TF TFCP2 TFRC TG TGFA TGFB1 TGFBR1 TGIF1 TGOLN2 THADA THBD THEMIS2 THRB TIAM1 TIAM2 TIMM23B TIMP2 TLE4 TLK1 TLN2 TLR1 TLR2 TLR5 TLR7 TMA7 TMBIM1 TMBIM6 TMC8 TMCC3 TMED8 TMED9 TMEM131 TMEM131L TMEM132D TMEM140 TMEM154 TMEM156 TMEM163 TMEM176B TMEM178B TMEM232 TMEM236 TMEM273 TMEM59 TMEM70 TMOD1 TMPO TMSB10 TMSB4X TNFAIP2 TNFRSF10D TNFRSF11A TNFRSF11B TNFRSF14 TNFRSF1A TNFRSF1B TNFSF13B TNK2 TNRC18 TNRC6A TNS1 TOM1 TOMM7 TPP1 TPP2 TPST1 TPT1 TPTEP2-CSNK1E TRA2A TRAK1 TRAPPC8 TREM2 TRERF1 TRHDE TRIM2 TRIM22 TRIM44 TRIP12 TRPM2 TRPM3 TRPS1 TSPAN5 TSPO TTBK2 TTC28 TTC39C TTC7A TTLL7 TTYH2 TUBA1B TXNIP TXNRD1 TYK2 TYMP TYROBP UBA52 UBALD2 UBASH3B UBB UBC UBE2B UBE2D3 UBE2E2 UBE2E3 UBE2K UBE2L6 UBE2V2 UBE4B UBQLN1 UBR3 UBR5 UBXN1 UBXN2B UCK2 UGCG UIMC1 ULK4 UNC5B UNC5C UQCR10 UQCRB URB1 USF2 USP10 USP15 USP24 USP32 USP34 USP4 USP47 USP53 USP6NL USP9X USP9Y UST UTRN UTY UVRAG VAPA VASH1 VEGFB VGLL4 VIM VMP1 VPS13B VPS13C VPS35 VSIG4 VSIR VTI1A WASF2 WASF3 WDFY2 WDFY3 WDR33 WDR41 WDR43 WDR7 WDSUB1 WIPF3 WIPI1 WLS WNT2B WRN WSB1 WWC2 WWP1 XAF1 XBP1 XKR6 XPO5 XRCC5 XRCC6 XRN2 XRRA1 XXYLT1 XYLT1 YBX3 YPEL2 YPEL3 YTHDC2 YTHDF2 YWHAG ZBED4 ZBTB1 ZBTB16 ZBTB20 ZBTB37 ZC3H3 ZC3HAV1 ZCCHC14 ZDHHC14 ZEB1 ZEB2 ZFAND3 ZFHX3 ZFP36 ZFP36L2 ZFPM2 ZFX ZHX3 ZMYND11 ZNF100 ZNF106 ZNF117 ZNF148 ZNF26 ZNF302 ZNF331 ZNF407 ZNF490 ZNF536 ZNF609 ZNF618 ZNF644 ZNF706 ZNF710 ZNF718 ZNF804A ZNF846 ZNF90 ZNF91 ZNG1B ZNG1E ZNRF2 ZSWIM6
Column: pnas.2426786122.sd07.xlsx-sheet_2-sheet_2

Paper: PMC12002275
